Paper: PMC5701312
Source: Rummagene, which extracts columns of genes from supplementary tables. Genes are given as human symbols even where the study used another organism, and not in the table's order.

Column: supp_mcs.a001693_Supplemental_Table_2.xlsx-Supplementary_Table_2_txt-Supplementary_Table_2_Somatic_Mutations_Identified_in_Endometrial_Ovarian_and_Peritoneal_Tumors
Caption: Supplemental Material
Genes (1663): RBM27 PCDHA12 SPPL2B THAP5 ATG101 JAKMIP1 RNASEL GRHL3 IL6ST NEK7 DYNC2H1 SHANK1 OR52N5 MIB2 KMT2B RPN2 CNTN1 NDUFAF6 WNT9A PYGO1 ITCH HEG1 DGKH VGLL2 SLC25A41 EDEM1 AMPD1 PKHD1L1 KCNJ9 HCN4 KHDRBS2 CNGB1 SLC22A13 PRAF2 EHD4 TNPO2 SPATA31H1 JMJD1C ABCA6 PTPRN2 PCDHGA12 AHNAK2 SHB DOCK11 MSH3 ITIH3 TKTL1 NXPH3 SEC31A ZIC3 PIK3R4 PLCH1 RIPOR1 AASDH PLEKHA2 SEC24A IQCE TMEM143 SZT2 TRIOBP TES PRMT1 ARID4B ALDH6A1 VRTN SYNJ2 PIGO TENT5D TENT5A NAV1 CLEC12B ZFHX4 CYLD TET3 VEGFA PLEKHA5 PCDHB12 NUP214 OTUD7A KCTD20 TRAF6 PPRC1 CAPN15 GPR137 STK25 CCDC149 SAMD4A HSPB9 PODXL2 DDX10 PCDHB10 DCHS2 CUX1 TANGO6 SPIDR AGO3 SYCP3 PLXNA1 PRSS41 HID1 HK1 CATSPER1 GPR101 DPP6 CFAP61 CDK11A QSER1 GPRIN1 ATF5 FBXO34 PSME1 TOP1MT STAM2 BHLHE40 CIMIP2A OGN ZMYM6 INF2 DBH PPP1R9B TMEM121B NCAN PDX1 SRPRA CDH16 NEURL4 VPS36 CCDC60 PABPC4L MAMLD1 PCNX2 TFRC SPAG17 IRX1 MEGF6 CLPTM1 SETD1B DYNAP DNAI7 IPO13 ZNF318 CRB1 COL11A1 FAM193A NPFFR1 FAM222B LRIT3 LINGO1 PROSER1 KIF20B HERC5 KCNK2 NOL4 DENND2B FMNL3 PCED1B RAD1 CYP17A1 ASCC3 PWWP3B DCAF6 FRMD4B DIAPH3 TMEM182 ARHGAP45 GSE1 FGD2 MSANTD2 RTN4 CFAP157 GPR78 SPTBN2 COQ3 TLCD1 FABP4 MAD1L1 LRRC14 SYTL1 RAPGEF5 RBX1 PRRG1 UBE4A SLC15A3 ZC3H3 RANBP3 LY6G5B ZNF589 UNC5D CNTROB CHRNB2 PA2G4 PTPN12 MYL1 SALL2 EIF5 INIP ZNF341 NR0B1 C16orf86 DEAF1 RBM8A DLL1 PTCH1 SH3BP1 MYO16 GNL3L MYO9B MAPKBP1 MMACHC FARP1 KLF14 RBBP8 IFT140 AHRR PCDH15 CARD11 WEE1 SLC22A31 MZT1 GRK3 SLC4A4 MAPK14 SALL3 AHNAK FBN3 SLC7A10 CNNM1 DLGAP4 GGA3 DDX6 SACM1L GRIK3 ERAP1 ABTB2 NMT2 SLC35F3 PEAR1 NOVA1 CEP350 ARFGEF2 USF3 DAPK1 PAX5 INTS15 PRKCA NPBWR2 PCMTD2 CNGA2 COL23A1 GPR157 ANXA11 ATG14 KNDC1 KIAA0586 SLC6A3 LOXL2 NAP1L2 WNK1 XYLT2 FAAP20 CR1L RBM15B CASP8AP2 SDK2 AHCY SERPINI1 DCTN5 HERC2 IRS1 AS3MT ANTXR2 SAXO1 VWA5A NXPE3 WIPI1 TCHHL1 SHISA9 SYMPK GLB1L2 FAF2 PELI3 ISL1 PIGT ARSA MUC5B PTCHD3 TCP1 THNSL1 RXFP3 ENO4 COL4A5 FKTN GATC ABCA4 ABCC1 UBE3C ANO10 GFRA3 NLRP5 ZNF112 ADARB2 ZRANB2 PCDH10 DENND3 GPR68 MCM10 KATNIP ZFP64 VTN ZBTB11 LIG4 SORBS1 JPH3 GJB6 DGKD ZNF703 ASPH SLC35E2B ZMYM2 LRRC8E ZNF668 PCDHGC4 ZNF451 EIF4G3 CLDN19 GRN POU3F3 TUBGCP3 IRX5 CDH22 LDB3 APBA2 SLCO4A1 UBXN7 PLXNB2 SDK1 KHSRP PAX8 SLC28A2 CGNL1 SERPINE3 C3 TSPYL2 RASL10A RPS27L SEC63 OXT GAS7 LIN54 ZFP90 TULP4 CFAP210 TBC1D23 SKOR1 PYGM SOX8 MYH14 GABRD ACER2 PTPRF ZC3H18 UTRN NCOR2 FAM120A CHKA ZSWIM6 ATXN7L1 CNTNAP5 URGCP SLC27A1 ROBO1 RTKN2 SYTL2 HIVEP3 MN1 GPC2 ZBTB21 MYO15A DNAL4 SPESP1 RPS6KA4 PFKP HSF4 TP53BP1 IFFO1 LVRN UBQLN1 SYNE2 ANKS1A MYO18A DGKZ OCEL1 ALDH2 S100A12 MAST1 CLCA1 USP4 TENT5B ACSS3 ZMYM4 NEB SSUH2 ZNF704 MC1R OGT DLGAP3 ANK1 CUX2 CSPG5 ADAM21 SERPINB1 MEDAG PREX1 SCAND3 PCLO GPAT2 SH3RF2 KIFC2 SGSM2 TSLIG3C GBP3 TRIM42 APOE QPCT MKRN3 EP300 MPC1L SENP8 EPSTI1 HDAC9 EPHA1 CAMSAP3 MAPRE3 PPFIBP1 CBX4 ORC2 NAPSA ELP2 ATP13A2 C2orf42 GATA1 GABRR2 DUOX1 PITPNM2 SCARF1 NOTCH1 USP31 SLC16A9 KIF21A MCM6 IL33 JARID2 ACSL3 TRIO HNRNPUL1 FHIP2B POLQ ZBTB2 ALDH3B2 FRMPD4 TYK2 TSC1 NAT14 MBD4 FHIP1A UQCC1 ERCC3 STXBP2 P2RY13 AZGP1 ZNF366 GPA33 GRAMD1A DYNC1H1 ZXDC H4C8 COL10A1 GAS6 GIMAP6 GLT6D1 ZNF831 KIDINS220 ZC3H7B TMEM196 PRRC2C ADAMTSL4 CYP1B1 DNAH11 PARS2 MAP3K7CL BCL11B CDC7 CNTN3 SPIRE2 ZBTB18 DUSP8 ZBTB3 PRSS35 SNAPC1 TBL1X PRRC2A COPS9 RTEL1 PTPRB SNX10 PTK2 ZNF207 GPR37L1 DNAH10 SLC25A36 FAM20B HEATR1 ATP2A1 FAM89B CCDC174 NPTXR RHBDD1 MYO5B DCAF7 RCC2 TSFM CCDC14 MAGEA8 SLCO6A1 TRPM3 BRSK2 TEKTL1 SHPK CDH2 TLE5 LGR6 CCNA2 NOAZFP KIRREL3 RC3H2 SRBD1 TSPAN32 TNFAIP6 POLD1 MVD PDZD8 FECH PCDH12 DLGAP5 PLCG1 ITGAL CLDN18 SLC28A3 HTR1B MED1 PLEKHG5 LRTM3 PIGQ PLA2G4D MCPH1 APBA1 TSSK1B CFAP46 NDC1 NPR1 EYS SBF1 NCOA2 CEP63 UCHL5 NPR3 TLK1 IRAG1 AFG3L2 C11orf91 USH2A PPP6C LZTS3 PRDM15 ATXN1L GLIS3 ZNF644 HACL1 DHX35 LIG1 NPHP1 VCL CLCN4 MED16 ZNF217 GP6 CRYBG2 TVP23A NCF2 HDLBP KRT9 IRAK2 LRRFIP1 SMO DDX24 SFRP2 CCND1 GLYATL1 KIF26B TMPRSS9 WDTC1 TFDP2 AP4B1 TM2D3 EAF2 GABRA4 GABBR2 AMOTL1 PKN3 PRF1 CHST6 DIP2A MTCL2 CENPF CDC45 ANKLE1 SIPA1L2 NFASC ZNF358 C16orf82 NWD1 SLC30A10 RUVBL1 WDFY3 ZNF786 DYNLT4 NYAP2 PCDHA2 PITPNM3 IFT81 MFSD6L OR2AP1 ERCC6L2 TNK2 ST6GALNAC4 RHOV OAF SCUBE3 CAPN7 CCDC22 TRPC7 CHRM1 IQGAP2 DICER1 SLC6A15 GTF2F1 PPBP DIP2C HRC TRIM59 ZNF48 AFAP1L2 CRAMP1 ATG2A IP6K1 RGS10 TRPM4 PCDHGA4 DIAPH2 TRIM58 FN3K GUSB CFAP221 NEO1 TGFBRAP1 MUC17 PLOD3 SLC1A6 SLC5A12 CHRNE SUGP1 DCHS1 SEC24D SLC4A7 PPP1R12B ZNF518B HSPH1 TMEM121 CCNQ KIAA0319L MYO9A CRTC2 PCDHGA11 ANKMY2 MAP9 MAGED2 BOD1L1 POLR2A STX18 NRIP1 DSP FLNA PTPN4 CCDC73 NUDT8 CHERP ZNF319 KCNK13 FNTB CES2 CCHCR1 COL6A3 LAS1L LYST MLST8 AMPH KIF6 PML TMEM63A EHD1 CEP164 CCDC116 SULT6B1 PREPL SKA3 VPS13C XPO4 KIAA1549 FANCD2 LHFPL3 BTBD6 PRMT2 CATSPERG WDR55 VANGL2 SLC3A2 ADAMTS16 NTF3 SLC39A4 F13B ADGRB3 ZFPM2 EPRS1 BAZ2A DNAJB12 ATR ABCA2 SLC39A6 LRFN1 CBX8 ADGRF1 CDH19 EVPL HMCN1 NHSL3 FETUB FRAS1 TRIM67 CSMD2 GGA1 MKLN1 AGBL1 EML6 LCP2 FER1L6 IL17RA CHST15 C2orf78 KRT74 MAP7D3 VEZF1 PDCD1 CRHR2 ZNF407 ARB2A ACSS1 RSPH3 MTNR1B DDX20 PEX39 CDH15 SIGLEC9 CLMN ARID1A TTLL10 KLHL34 KLHL18 IQSEC3 DNAJC17 TMTC1 SMAP1 ZNF335 GALNT10 F8 ICE2 HYAL1 IGHMBP2 SHROOM2 WT1 NPHS1 ADCY6 SHC1 IGFLR1 FAM120C SRPK3 LMTK3 ECD ZDHHC13 NOS2 STK11IP AKAP7 MYOD1 PRR5-ARHGAP8 NNT RXFP2 LRWD1 GPAA1 IL11 IL17REL ATP6V0A1 PDZRN3 VPS37A VSIR SLC35E4 EPHB6 PLD1 TBX18 ADAM15 CERT1 ADAM18 ANKRD12 SERPINB12 KLHL40 POLA1 RPL28 HIVEP2 ARSH GRIN3B LEPROT TENT4A FBXO11 ACTR3 COL24A1 ASH1L MIDEAS CADM1 LRRK1 SAMM50 ZSCAN22 EDN1 MDN1 SPRED3 TTC13 GRIN2B MFF TCTN3 FNDC4 ADD3 MRPL55 DYRK1A IGFBP7 CAVIN2 WDR3 EIF4G1 DPYSL2 HERC1 RNF103 ATP5F1B CALU FUT4 PCNT ARMC9 C21orf58 CDON TSKS TRIM9 SYNJ1 EIF4E1B CAPN1 PYCR2 KLRF2 SLC12A7 TACC2 ZNF266 SLC16A11 ZNF629 ZNF536 ZNF114 ATP6V1H CPAMD8 MPP4 STAT2 RIBC1 CLEC10A HLF PARP9 YIPF3 KCNH2 RECK TICRR EXOSC8 MPP2 NACA IQSEC2 SNX25 KCNQ1 MECR VPS13B CUEDC1 ABCC4 SF1 ABCA13 DTX2 FBXO24 RHBDD2 CELSR2 DUS3L ZNF195 SCAPER EP400 SEL1L3 TRIM71 TLE3 AGAP1 DNM2 ADAMTSL2 KDM5C SAP130 LUZP2 TTBK1 GIGYF2 PLEKHA6 ROBO2 PIK3CB ZFAND4 ADAM8 TMEM221 DCC TRIM68 NLK MAGEL2 MAP3K9 LDHD MYO1F HOXA11 SIGIRR YWHAG GAB1 MSI2 NUGGC RAPGEF2 PCDHB15 RAG1 UNC13B ZNF445 SERPINF1 DIAPH1 DEPDC7 CNTNAP1 SYN3 PPID LIN7A DLC1 ZNF311 TNFSF15 AQP10 TBXT RALGAPA2 DAZAP1 IQCJ-SCHIP1 ADCY7 DCAF4L2 NINJ1 DNAJB5 PIK3CA PAM LRRTM3 CACNA2D1 SYCP1 BAHCC1 RNF157 ALDH16A1 DCAF1 RBMXL2 LEFTY1 LTK ECSIT EXT1 MORC2 UXT MOV10L1 BBX ABCC8 GK2 CARMIL1 SLC6A9 ANKMY1 INO80E SH2B3 PAK5 PSMB6 ACACB COG1 ZYX ARSD CDH26 DPYS LRRC55 CORIN ITGB3BP CTAG2 ZSCAN10 RAB26 RUSC1 METAP1D DHX40 NUP210 ZNF549 EIF2AK1 GSR ZMYM3 PAK2 GPLD1 HGSNAT ZNF837 OSBPL1A GSK3A OR6T1 OR8I2 LENG8 UCKL1 REPIN1 GRIP1 MUC16 LRP5 NOTCH2 RPIA IL4I1 WDFY1 DNA2 TLE4 TNN EPPK1 GATA3 ZSWIM8 HGS PDZD7 SMG5 NOSIP PROB1 LRRK2 BICRA SLC26A11 NCAPD3 SGO1 TJAP1 CCDC148 SLC9A4 RSBN1L ASXL3 REV3L STAC ZRANB3 DGKI IDH2 DDX50 ANKRD53 HPS1 EPHA2 GRIN2A CRYBG3 ICAM5 RPS6KC1 VWA5B1 SOX7 ADGRL3 C20orf173 SENP7 BRD3 RPA4 ZSCAN1 SLC5A10 RIMS2 FAS SVEP1 RIMS1 ABTB3 FUT2 ABI2 SLC12A1 SLC16A6 MTMR6 KLHL15 JUND ANPEP SYT13 RAPGEF6 LRRN3 ALOX15B SMARCC1 CPLANE1 KCP ADAM28 SCN4A LRPPRC ABCA12 SFRP1 UBN2 DNAH2 CBLB TBC1D9 PCDHAC1 COL7A1 ADRA2A DUSP9 KSR1 MAML3 CNBD1 CD5L ESRP1 MSL2 RSF1 TEP1 PCSK6 ZNF567 TBX15 PIANP FTMT TCF25 TTC22 PXDNL B3GALT6 EFCAB11 CACNB3 CARNMT1 KCND1 ADGRV1 ICAM1 SWAP70 SLC4A2 ATRX LIPG LUZP1 SMARCAL1 GRAMD1B SSR1 MTMR8 TBC1D10B CHKB SHISA7 ZDHHC15 MAP3K2 MPC2 IGF1R CEP85 TXNRD1 LRRC7 ELFN2 CEP152 MBD6 MAP2K6 PRORP IGF2R NUDT18 SACK1E PEX1 ZP3 PNPT1 TLR4 PLEKHG6 ASB4 FCER1G DOC2A LAMA1 CDK6 MLF1 MYO10 ITPR3 ILDR2 RNF145 KLHL17 ITPR2 E2F2 CKAP2 PASK DNAAF8 TRRAP EPG5 NMU CCDC81 PAQR9 OR6K6 CARMIL2 KIF7 VWA5B2 ALDH1L1 MAGI3 DMRTA1 A1CF RNF20 ARHGDIA KRAS FGF16 RAB21 PLCG2 CC2D1A ZNF277 ITGBL1 VDAC1 TRAF3 LAMA5 CAPN11 SH3BP2 CHD1 ATP2B3 FAM184B DHX9 BLTP1 CNTN2 FAR2 NAT16 IGF2BP2 MX1 DNAH9 ADCY10 HDAC2 SHF BABAM1 ADGRA1 LRRN2 ADAMTS18 TIAM2 AFDN PRR14L MOGAT3 TXLNB ZNF555 ENOX2 SEMA5B IFT22 DNAH3 SEMA3F BCL6B ETV6 LRRC1 RPGRIP1 PGS1 FBLN1 DENND1B REC8 SMAD6 CHD3 CABLES2 KDM6B EXOC2 PVRIG B4GALNT4 ATXN7L3 ULK1 SNCAIP FAM186A SLFN12 TMEM72 TMEM89 HNF4G MPRIP UBQLN2 ATP10A PRUNE2 DAP3 GPR39 PDS5B ESR2 ROBO3 ATM PHF2 OR52D1 ARHGEF26 PARD3B RYR2 CCDC157 PNMA5 JAG2 WWOX OR7C1 MARK3 PTEN CASP5 PRKDC OTOF GTF3C2 KLHDC8B CACNA1F KMT2D AP1S1 RLBP1 TRAPPC10 SYT14 SPEN ERBIN SOX11 BRD8 TSSK6 TMEM185B PPP1R10 TAF1C ZNF292 TAPT1 ASPM KIAA1755 TCERG1 TTN NCAPD2 SAMD11 LTBP3 KPRP ZDHHC8 ZC3H12A PHLDB1 GIT1 NAGS MRI1 MTRR CNMD ARHGEF15 KAT5 BTAF1 NUP98 HOPX RHBDF2 TBCK SYNM GRM7 FASTKD1 CRYZ ANKRD11 ANKS6 DNAH5 SPSB3 BSN USP9X ZNF124 ICOSLG NUMA1 SNTB1 FUBP3 COBLL1 CHRM4 HOXA1 SLITRK2 ATP13A3 GATA5 WDR7 PRPF40B PIK3C2G CDH5 SH2B1 YIPF2 CIMIP1 MED13 TEKT5 RTN3 RYR3 TRDN PSMD13 TRAK1 TRAF3IP3 DHRS3 VAC14 ZC3H14 KIF2B SLC38A11 CARF ST8SIA2 LRCH3 RNF43 PTPRQ TOP6BL PCOLCE ACAD10 MAN1C1 HDX DNAJC13 CACNA1E KCNS1 TAF3 COXFA4L3 BBS10 AQP8 ZNF324 VGF CHD7 CDH23 TPRN SRRT PHACTR4 IL40 CD300C PLXNA4 TICAM1 C1S TAF1L GCFC2 LTN1 BRCA2 TNFRSF9 RNF113B UBR4 ELOA TRIM52 EFCAB6 RAX2 PLEKHA7 NEUROD4 SLC71A1 AGXT KRT20 LHX5 C8orf76 XKR6 ACSBG1 FNDC11 C9 H2BW1 SLC8A2 DHDH TMEM184C RRAS2 SMG6 BCAM IKZF3 CLASP1 VWDE SACK1H MYC TNS3 LRIT1 YLPM1 RUNX1T1 BRIP1 IFIH1 C10orf71 SYVN1 TG ADAMTS14 REV1 MDGA1 PCDHGA7 SCARF2 LSG1 TOR1AIP2 ABCB4 TTC21A ZNF219 GET4 FAT4 USP11 HIP1R C2CD3 GPBP1 ZNF527 ADCK5 SLC1A2 CES1 LTBP2 EVX2 GPX1 CTU2 KANSL1 OGFOD3 PTPRK GEMIN5 COL2A1 CIROZ APOC4 TRPA1 NCK2 PRSS8 B3GNT6 ARK2C IGSF9 CPXM2 TCHH POLRMT NHSL2 B3GNT9 PEX10 GIGYF1 NAV3 SYNE1 ZFC3H1 HNF1B ADAMTSL1 EMC1 PDLIM2 CASP2 CAPN9 WASF3 WDR33 DENND1C SIPA1L3 SLC27A4 XYLT1 INSM2 BRD9 JAKMIP2 OBSCN SLC23A2 KCNN3 C8B MSLN RP1L1 USP25 RPL22L1 RXRA IRF2BP2 DENND4B TMCO4 PBXIP1 SHCBP1L DIDO1 TRPM1 SYNGAP1 DMPK ATG4D MINK1 CCM2 HCRTR2 FCER1A PEAK1 AUTS2 HMGXB3 PDE6A ZNF142 ENTREP3 MTCL3 PCDH8 PLXNA3 STYXL1 BRK1 CPEB1 DNAH7 LMX1A HS6ST2 PHF23 EHMT2 TBX4 PSMC2 PHF21B MED9 SEZ6L2 UBE4B COPS2 PHF20L1 PALS1 RPL22 MYH11 OR5M10 TEX15 ITGB8 PGGT1B CTBP2 FAM193B FAM217A TYMP OASL ASNSD1 SBK1 WDR25 MELTF IRS2 RADIL SLC1A7 SLC30A9 HTR1E ANKIB1 SGPL1 MARCKS CFAP100 CRB2 NXN FBXO46 NLRP7 HINFP ARHGEF28 PLA2G3 ITPKA FSIP2 IMMT HACD1 COL3A1 ACAD9 RXYLT1 ADAM23 TMEM94 BAIAP2 ALOX12B YEATS2 UBR3 ZBTB4 TAS2R50 TPD52L2 EGLN3 ALYREF SGO2 CTSK CD300LF IFIT1B LARP1 VPS8 MYT1L TBC1D5 MICAL2 MIS18BP1 VPS37C FAM187B HECA USP47 KLHL26 OR6C1 MINAR1 MAPK8IP1 MCOLN3 REXO4 NLRP14 CDO1 ABCB6 KMT2C PHC1 PRKD2 NUP210L TIGD6 SLC16A2 GOLGA3 GALNT12 UBTF SPINK5 EPAS1 ABCB8 OR7G3 ELAVL3 NHLH1 FOXI2 TANC1 PNPLA6 PRR12 KIF18B ASPN OXR1 SPTBN4 ZNF541 FAN1 SH2B2 ARHGAP33 USP21 PYHIN1 EHD2 PAX1 TRAPPC9 RPAP1 PEPD PXDN SNX16 AMMECR1L PKHD1 UGDH ANGPTL1 TMA16 GPR35 USH1C AKT1S1 TCF20 PTOV1

Column: supp_mcs.a001693_Supplemental_Table_1.xlsx-Sheet1-Supplementary_Table_1_Summary_of_Immunohistochemistry_Results_in_the_Endometrial_Ovarian_and_Peritoneal_Tumors
Caption: Supplemental Material
Genes (5): MLH1 MSH6 PMS2 MSH2 CD8A

Column: supp_mcs.a001693_Supplemental_Table_3.xlsx-mutations-Supplementary_Table_3_Somatic_Mutations_Shared_Between_Two_or_Three_Tumors
Caption: Supplemental Material
Genes (81): ANKS1A PDZRN3 PCDHB12 MBD6 LTBP3 ZBTB4 WDR33 ADAMTS16 POU3F3 SIPA1L2 TENT5B RLBP1 LDHD GPRIN1 DNAH7 SHISA7 PTEN PHF20L1 SYNE1 CNTNAP1 PTPRB PHF2 SYTL1 KMT2B IGSF9 PXDNL PCDHGA4 TLR4 RTN4 SPTBN4 GPA33 TIAM2 P2RY13 USP11 SHCBP1L NEB ACSBG1 SLC1A2 KNDC1 MPC1L DHRS3 IFIH1 RBM27 SCARF2 FUT2 CDH26 KIF2B DSP PCDHGA7 PCDHB15 HNF4G CCDC60 NUDT8 ZXDC TSSK6 MTMR6 MARCKS JPH3 DCC SZT2 CHD3 LEFTY1 WDR3 SETD1B UBE3C DHX9 MELTF KRAS SYNJ1 FAN1 CACNA1F ZMYM4 DDX10 C11orf91 FER1L6 CHKB TVP23A FAM193A VPS13C ARID1A ZNF319
